Paper: PMC4565188
Source: Rummagene, which extracts columns of genes from supplementary tables. Genes are given as human symbols even where the study used another organism, and not in the table's order.

Column: v1.xml-Table_1-Gene
Genes (8): RREB1, SLC17A1, SLC2A9, ABCG2, INHBC, GCKR, SLC22A11, PDZK1
